Paper: PMC8322704
Source: Rummagene, which extracts columns of genes from supplementary tables. Genes are given as human symbols even where the study used another organism, and not in the table's order.

Column: Table_1.xlsx-S2-Unnamed_2
Caption: N_stage; and (2) patients who died within a follow-up period of 30 days ( **Table S1**)  Click here for additional data file
Genes (28): B2M BACH2 BTLA CCL16 CCL17 CCL5 CD1A CD2 CD4 CD40 CD83 CD8A CLEC4C CMA1 CXCL10 DDX4 EVI2B GPR146 HLA-E IDO1 IFNG IL12RB2 ITM2C KLRC1 PDCD1 PMCH PRF1 VSIR

Column: Table_1.xlsx-S2-Unnamed_3
Caption: N_stage; and (2) patients who died within a follow-up period of 30 days ( **Table S1**)  Click here for additional data file
Genes (26): BANK1 CCL22 CD19 CD1E CD226 CD274 CD38 CD58 CD68 CXCL13 CXCR3 GZMA HLA-A HSD17B11 IFIT1 KLRF1 LAG3 LAIR2 LAMP3 MS4A2 PLAT SELP TBX21 TMPRSS6 TPO VSIR

Column: Table_1.xlsx-S2-Unnamed_4
Caption: N_stage; and (2) patients who died within a follow-up period of 30 days ( **Table S1**)  Click here for additional data file
Genes (23): AHR BLK CCL1 CCND1 CD160 CD209 CD27 CD70 CD8B CLEC5A CTLA4 CTSC CXCR5 GZMB HLA-C IFIT2 KDM6B LGALS9 SMAD2 TAP1 TGFBR2 THEMIS2 TPSAB1

Column: Table_1.xlsx-S2-Unnamed_5
Caption: N_stage; and (2) patients who died within a follow-up period of 30 days ( **Table S1**)  Click here for additional data file
Genes (18): BTLA CCL13 CD244 CD28 CXCL10 CXCL2 CXCR6 CYBB GLYR1 ICOSLG IFIT3 IL3RA LAPTM4B LGMN MEGF9 PDCD1LG2 STAT4 TNFRSF9

Column: Table_1.xlsx-S2-Unnamed_6
Caption: N_stage; and (2) patients who died within a follow-up period of 30 days ( **Table S1**)  Click here for additional data file
Genes (16): CCL14 CD274 CD38 CD40LG CD79A CXCL13 FUCA1 GATA3 HLA-DQB1 ICOS IRF7 MNDA NECTIN3 PLAUR SLAMF1 TFRC

Column: Table_1.xlsx-S2-Unnamed_7
Caption: N_stage; and (2) patients who died within a follow-up period of 30 days ( **Table S1**)  Click here for additional data file
Genes (17): AIM2 CD79B CD80 CTLA4 CXCL9 F5 GPNMB HLA-DQB2 ICOS IL12RB2 IL26 IRF8 ISG20 NLRP12 RNF145 TGFBR3 TNFSF14

Column: Table_1.xlsx-S2-Unnamed_8
Caption: N_stage; and (2) patients who died within a follow-up period of 30 days ( **Table S1**)  Click here for additional data file
Genes (16): FCRL1 GNLY HAVCR2 HLA-DQA2 HS3ST2 IL11RA LILRA4 LTA MMP7 MX1 NETO2 PADI4 PDCD1LG2 SLAMF1 TIGIT TNFSF15

Column: Table_1.xlsx-S2-Unnamed_9
Caption: N_stage; and (2) patients who died within a follow-up period of 30 days ( **Table S1**)  Click here for additional data file
Genes (16): ADAT2 CCL11 CSF2 FCRL3 GZMB HLA-DQA1 ICAM1 KLRD1 LAG3 LGMN MX2 PHEX SELL TIGIT TNFRSF18 TNFSF18

Column: Table_1.xlsx-S2-Unnamed_10
Caption: N_stage; and (2) patients who died within a follow-up period of 30 days ( **Table S1**)  Click here for additional data file
Genes (15): CD70 CHST2 HLA-A HVCN1 IFNG IL4I1 IRF4 LAIR1 MMP9 MX2 PLD4 RSAD2 TNFRSF25 TNFSF4 TRANK1

Column: Table_1.xlsx-S2-Unnamed_11
Caption: N_stage; and (2) patients who died within a follow-up period of 30 days ( **Table S1**)  Click here for additional data file
Genes (14): CTLA4 CXCL9 HLA-DMA IL12A IL33 PRKCQ PTCRA RALGPS2 TIGIT TM4SF19 TNFRSF4 TNFSF10 TNFSF8 TNFSF9

Column: Table_1.xlsx-S2-Unnamed_12
Caption: N_stage; and (2) patients who died within a follow-up period of 30 days ( **Table S1**)  Click here for additional data file
Genes (9): ANXA1 CXCL12 FCRL5 HLA-DOB ICOSLG IL12B NFE2L3 TNFRSF8 TNFSF9

Column: Table_1.xlsx-S2-Unnamed_13
Caption: N_stage; and (2) patients who died within a follow-up period of 30 days ( **Table S1**)  Click here for additional data file
Genes (8): CXCL10 HLA-DRB1 IRF1 KIR3DL1 LIMA1 SIRPG TLR2 TNFRSF9

Column: Table_1.xlsx-S2-Unnamed_14
Caption: N_stage; and (2) patients who died within a follow-up period of 30 days ( **Table S1**)  Click here for additional data file
Genes (8): BMPER CD86 HFE IL1R2 LPXN PLA2G2D PRF1 TNFSF14

Column: Table_1.xlsx-S2-Unnamed_15
Caption: N_stage; and (2) patients who died within a follow-up period of 30 days ( **Table S1**)  Click here for additional data file
Genes (7): BMP8A HLA-B ICOS IL2RG ITGA2 PDCD1 STAT1

Column: Table_1.xlsx-S2-Unnamed_16
Caption: N_stage; and (2) patients who died within a follow-up period of 30 days ( **Table S1**)  Click here for additional data file
Genes (7): CCL5 CXCL11 HLA-DRB5 HSDL2 LAIR1 MX1 TBX21

Column: Table_1.xlsx-S2-Unnamed_17
Caption: N_stage; and (2) patients who died within a follow-up period of 30 days ( **Table S1**)  Click here for additional data file
Genes (6): HLA-DOA HMOX1 HTATIP2 IL21R LCK TNFRSF8

Column: Table_1.xlsx-S2-Unnamed_18
Caption: N_stage; and (2) patients who died within a follow-up period of 30 days ( **Table S1**)  Click here for additional data file
Genes (6): CD276 FKBP1A HLA-DPB1 IL17B TNFSF15 TRAF3IP3

Column: Table_1.xlsx-S2-Unnamed_19
Caption: N_stage; and (2) patients who died within a follow-up period of 30 days ( **Table S1**)  Click here for additional data file
Genes (6): CD86 HLA-DRA TIGIT TIRAP TNFRSF14 TNFRSF9

Column: Table_1.xlsx-S2-Unnamed_20
Caption: N_stage; and (2) patients who died within a follow-up period of 30 days ( **Table S1**)  Click here for additional data file
Genes (5): CCR8 IDO2 IL33 ILF2 MAL

Column: Table_1.xlsx-S2-Unnamed_21
Caption: N_stage; and (2) patients who died within a follow-up period of 30 days ( **Table S1**)  Click here for additional data file
Genes (5): CD276 CX3CR1 LILRB1 LTA PTGES

Column: Table_1.xlsx-S2-Unnamed_22
Caption: N_stage; and (2) patients who died within a follow-up period of 30 days ( **Table S1**)  Click here for additional data file
Genes (6): CCR8 CD40 DOK2 HLA-F SLC35F2 TNFRSF12A

Column: Table_1.xlsx-S2-Unnamed_23
Caption: N_stage; and (2) patients who died within a follow-up period of 30 days ( **Table S1**)  Click here for additional data file
Genes (6): CD6 HLA-G IL21R SCARB1 TNFRSF4 TNFSF12

Column: Table_1.xlsx-S2-Unnamed_24
Caption: N_stage; and (2) patients who died within a follow-up period of 30 days ( **Table S1**)  Click here for additional data file
Genes (6): AHCYL1 CD14 CSF3 HLA-DMB PAG1 TNFSF14

Column: Table_1.xlsx-S2-Unnamed_25
Caption: N_stage; and (2) patients who died within a follow-up period of 30 days ( **Table S1**)  Click here for additional data file
Genes (6): BLNK HHLA2 HLA-DPA1 LAX1 SOCS2 TNFSF4

Column: Table_1.xlsx-S2-Unnamed_26
Caption: N_stage; and (2) patients who died within a follow-up period of 30 days ( **Table S1**)  Click here for additional data file
Genes (5): BMP3 CD244 ETV7 IFIT3 PLEK

Column: Table_1.xlsx-S2-Unnamed_27
Caption: N_stage; and (2) patients who died within a follow-up period of 30 days ( **Table S1**)  Click here for additional data file
Genes (5): BCL2L1 CD274 CX3CL1 PIK3CD RETNLB

Column: Table_1.xlsx-S2-Unnamed_28
Caption: N_stage; and (2) patients who died within a follow-up period of 30 days ( **Table S1**)  Click here for additional data file
Genes (5): BMP5 HAVCR2 IFIT2 RRAGB SLAMF1

Column: Table_1.xlsx-S2-Unnamed_29
Caption: N_stage; and (2) patients who died within a follow-up period of 30 days ( **Table S1**)  Click here for additional data file
Genes (5): ACSL4 CD27 CXCR2 ISG15 XCL1

Column: Table_1.xlsx-S2-Unnamed_30
Caption: N_stage; and (2) patients who died within a follow-up period of 30 days ( **Table S1**)  Click here for additional data file
Genes (5): BTLA CHRNA6 GPR171 OAS2 TNFRSF10D

Column: Table_1.xlsx-S2-Unnamed_31
Caption: N_stage; and (2) patients who died within a follow-up period of 30 days ( **Table S1**)  Click here for additional data file
Genes (5): BATF BMP2 LGALS9 REL XCL2

Column: Table_1.xlsx-S2-Unnamed_32
Caption: N_stage; and (2) patients who died within a follow-up period of 30 days ( **Table S1**)  Click here for additional data file
Genes (5): CXCL14 LAX1 OAS3 TBX21 TMIGD2

Column: Table_1.xlsx-S2-Unnamed_33
Caption: N_stage; and (2) patients who died within a follow-up period of 30 days ( **Table S1**)  Click here for additional data file
Genes (5): ADPRH CCL28 CD2 CD28 CD44

Column: Table_1.xlsx-S2-Unnamed_34
Caption: N_stage; and (2) patients who died within a follow-up period of 30 days ( **Table S1**)  Click here for additional data file
Genes (5): CD48 CD53 CXCL3 PPARG TNFRSF4

Column: Table_1.xlsx-S2-Unnamed_35
Caption: N_stage; and (2) patients who died within a follow-up period of 30 days ( **Table S1**)  Click here for additional data file
Genes (5): ANKRD10 BMP6 BST2 KLHL6 TNFRSF25

Column: Table_1.xlsx-S2-Unnamed_36
Caption: N_stage; and (2) patients who died within a follow-up period of 30 days ( **Table S1**)  Click here for additional data file
Genes (5): CCL21 CD274 CD40LG OAS1 SLAMF6

Column: Table_1.xlsx-S2-Unnamed_37
Caption: N_stage; and (2) patients who died within a follow-up period of 30 days ( **Table S1**)  Click here for additional data file
Genes (5): ADORA2A CASP1 CD40 CXCL9 NOX1

Column: Table_1.xlsx-S2-Unnamed_38
Caption: N_stage; and (2) patients who died within a follow-up period of 30 days ( **Table S1**)  Click here for additional data file
Genes (5): CCL23 LY75 PLA2G2A SIT1 VTCN1

Column: Table_1.xlsx-S2-Unnamed_39
Caption: N_stage; and (2) patients who died within a follow-up period of 30 days ( **Table S1**)  Click here for additional data file
Genes (5): CD160 IFIT1 IL6 NPTN TNFRSF4

Column: Table_1.xlsx-S2-Unnamed_40
Caption: N_stage; and (2) patients who died within a follow-up period of 30 days ( **Table S1**)  Click here for additional data file
Genes (5): CD44 CD79A IFITM3 SSTR3 TNFRSF18

Column: Table_1.xlsx-S2-Unnamed_41
Caption: N_stage; and (2) patients who died within a follow-up period of 30 days ( **Table S1**)  Click here for additional data file
Genes (5): CD247 GRSF1 IL17RD IL1RN TNFSF18

Column: Table_1.xlsx-S4-Table-S4_The_193_shared_genes_related_to_LNM_both_in_TCGA_and_GEO_cohorts
Caption: N_stage; and (2) patients who died within a follow-up period of 30 days ( **Table S1**)  Click here for additional data file
Genes (193): ADAM12 ADAMTS12 ADAMTS2 AHNAK2 ANXA5 ARMCX2 ATOH1 B3GNT6 BEX4 BGN C1R C3orf80 C5orf46 CALD1 CAV2 CCDC3 CCL21 CD109 CDH11 CDKN2B CFH CHN1 CHSY1 CLEC11A CLIC6 CLRN3 COL10A1 COL11A1 COL12A1 COL18A1 COL1A1 COL1A2 COL3A1 COL4A1 COL4A2 COL5A1 COL5A2 COL5A3 COL6A2 COL6A3 COL7A1 COL8A1 COLEC12 COMP CPQ CPXM1 CRABP2 CSRNP1 CST2 CTHRC1 CYBRD1 CYP4F12 DCN DNM1 DPT DPYSL3 DUSP1 DUSP10 DUSP5 ECM1 EDNRA EFEMP1 EFEMP2 EMILIN1 EMP1 EPYC F13A1 FAM24B FAP FBLN1 FGFR3 FKBP1B FLNA FMOD FOS FOXC1 FSTL3 GEM GLT8D2 GPR137B GPX2 GPX3 GPX8 GRP HEG1 HOXB2 HSPA6 HSPG2 IBSP ICAM2 IGFBP3 IGFBP4 IGFBP5 IGFBP6 IGFBP7 IKBIP IMPA2 INHBA INMT IRAG1 IRS1 ITGBL1 KCTD12 KLHL5 LBH LGALS2 LOX LOXL1 LRRC15 LTBP2 LY6E MATN3 MEF2C MEGF6 MFAP2 MFAP4 MFAP5 MMP11 MMP13 MMP14 MUC5B MXRA5 MXRA7 MYADM MYL9 NAT14 NDN NFIC NID2 NR3C1 NXN OLFML2A OLFML2B OLR1 OMD PCED1B PCSK5 PDGFRB PDGFRL PDPN PKD2 PLA1A PLAU PLD3 PLEKHO1 PLOD1 PLOD2 PODXL PRELID2 PRRX1 RBMS1 RCN3 S100A3 SELE SERPINE1 SERPING1 SERPINH1 SFRP4 SH3RF2 SHISA2 SIRPA SLC24A3 SLC2A3 SLC39A6 SLC40A1 SPARC SPHK1 SPP1 SSPN ST6GALNAC1 STC1 SULF1 SULF2 TBC1D9 TCEAL7 TCF4 TGFB1I1 THBS1 THBS2 THY1 TIMP1 TMEM119 TMEM158 TNFAIP6 TNFSF4 TNS1 TSEN2 TUBA1A TUBB6 TWIST1 VCAN WNT2 ZBTB18
